Paper: PMC3249616
Gene lists read by software from the paper's tables and supplementary files (Rummagene). Names were converted to human gene symbols, whatever the organism studied; row order is not kept.

Column: v1.xml-Table_3-Symbol
Genes (11): ASPM, AURKA, CCNB1, CDK1, FBXO5, HMGB2, KIF2C, MAD2L1, MTFR2, PBK, PRC1
